Paper: PMC8479834 (part 2 of 2)
Gene lists read by software from the paper's tables and supplementary files (Rummagene). Names were converted to human gene symbols, whatever the organism studied; row order is not kept.

Column: mmc2.xlsx-Differently_expressed_RNAs-SYMBOL
Caption: Supplemental Table S4
Genes (2375): A4GALT, AADAT, AAK1, AASDH, AASDHPPT, ABCA13, ABCA3, ABCA5, ABCB10, ABCC4, ABCC8, ABCD3, ABCE1, ABCG2, ABHD17B, ABHD17C, ABHD3, ABITRAM, ABL2, ABRAXAS2, ABT1, ACACA, ACADM, ACADSB, ACAP1, ACAP2, ACOX1, ACSL1, ACSL3, ACSS2, ACTB, ACTC1, ACTG1, ACTG2, ACTN1, ACTR2, ACTRT3, ACVR1B, ACVRL1, ADAMTS1, ADAMTS7, ADAR, ADAT3, ADGRD1, ADGRG6, ADM, ADM2, ADPRHL1, ADRA2C, ADRB2, ADSL, ADSS2, AFDN, AFF1, AFF4, AFG3L2, AGGF1, AGL, AGRN, AGTPBP1, AHCTF1, AHCYL1, AHR, AIM2, AIRE, AK3, AK4, AKAP11, AKAP12, AKNA, AKR1C4, ALCAM, ALDH3A1, ALDH3A2, ALDH3B1, ALDH5A1, ALDH6A1, ALDH7A1, ALDOA, ALDOC, ALG6, ALMS1, ALPG, ALPI, ALPP, ALYREF, AMIGO2, AMMECR1, AMOTL2, AMPD3, ANAPC1, ANAPC4, ANG, ANGPTL4, ANKLE2, ANKRD12, ANKRD2, ANKRD24, ANKRD28, ANKRD37, ANKRD42, ANKRD52, ANKRD9, ANKZF1, ANLN, ANO2, ANP32E, ANPEP, ANXA3, ANXA4, AOPEP, AP1AR, AP1M2, AP1S3, AP3B1, AP3S1, AP4E1, AP5M1, APAF1, API5, APOL1, APOL6, APOLD1, APOOL, APPL1, AQP1, AQR, ARB2A, ARF3, ARFGEF1, ARFGEF2, ARHGAP11A, ARHGAP18, ARHGAP21, ARHGAP29, ARHGAP42, ARHGAP45, ARHGEF12, ARHGEF18, ARID2, ARID3A, ARID3B, ARID5A, ARID5B, ARK2C, ARL13B, ARL2BP, ARL4C, ARL4D, ARL6IP4, ARLN, ARRDC2, ARRDC4, ASAP1, ASB9, ASCC3, ASF1B, ASH1L, ASXL2, ATAD2, ATE1, ATF3, ATF7IP, ATG2B, ATG4C, ATM, ATMIN, ATOH8, ATOSB, ATP11B, ATP11C, ATP13A3, ATP1B3, ATP2A2, ATP2A3, ATP2B1, ATP2B4, ATP2C1, ATP6V0E2, ATP6V1A, ATP6V1C1, ATP6V1E1, ATP7A, ATP8B2, ATP9A, ATPSCKMT, ATR, ATXN1, ATXN10, AXL, B2M, B3GALT4, B3GNT3, B3GNT4, B4GALT4, BARD1, BATF2, BAZ1A, BAZ1B, BBC3, BBS9, BBX, BCAR1, BCAR3, BCKDHA, BCL2, BCL2L11, BCL3, BCL9, BCLAF1, BCORL1, BDH1, BECN1, BHLHE40, BHLHE41, BICC1, BICDL1, BICRAL, BIK, BIRC6, BIRC7, BIVM, BKGD, BLM, BLOC1S4, BLOC1S6, BLTP3A, BLTP3B, BMERB1, BMF, BNIP2, BOC, BOD1L1, BOK, BRCA1, BRCC3, BRD3OS, BRF2, BRIX1, BRK1, BROX, BRSK1, BSDC1, BSG, BST2, BTAF1, BTBD1, BTBD3, BTBD7, BTBD9, BTG1, BTN2A1, BTN2A2, BTN3A1, BUB1B, C11orf68, C11orf96, C12orf75, C13orf46, C18orf54, C1GALT1, C1GALT1C1L, C1QL1, C1R, C1S, C1orf115, C1orf116, C1orf198, C2CD5, C2orf72, C3orf52, C5, C5AR1, C5AR2, C5orf24, C6orf120, C6orf132, C8orf58, CA12, CA9, CABP7, CACHD1, CACNA1H, CACNA2D1, CACNG8, CALCOCO1, CALD1, CALHM5, CAMK2N1, CAMSAP2, CAMSAP3, CAND1, CANT1, CANX, CAP2, CAPN15, CAPN5, CAPRIN1, CARNMT1, CASZ1, CAT, CAV1, CBFA2T3, CBR4, CBX3, CBX5, CCAR1, CCDC14, CCDC25, CCDC28A, CCDC51, CCDC71L, CCDC85B, CCDC88C, CCL5, CCN1, CCNA2, CCNC, CCNE2, CCNG1, CCP110, CCPG1, CCR3, CCSER2, CD177, CD24, CD274, CD55, CD74, CD82, CDC16, CDC27, CDC34, CDC42BPA, CDC7, CDCP1, CDH3, CDHR5, CDK14, CDK2AP1, CDK5R2, CDKN1A, CDKN2A, CDKN3, CDV3, CEACAM1, CEACAM7, CEBPB, CEBPD, CEBPZ, CEBPZOS, CEMIP, CENPF, CENPK, CENPM, CENPQ, CENPU, CENPX, CEP120, CEP170, CEP192, CEP20, CEP295, CEP350, CEP55, CEP63, CEP78, CEP89, CEP97, CFAP251, CFAP97, CFB, CGA, CGB8, CGGBP1, CHAC1, CHAC2, CHD1, CHDH, CHFR, CHM, CHML, CHMP3, CHP1, CHRM4, CHST11, CIAO2A, CIITA, CIMAP1B, CIP2A, CISD1, CKAP2, CKAP2L, CKAP4, CKAP5, CKS1B, CLASP2, CLBA1, CLDN1, CLDN4, CLEC2B, CLGN, CLIC3, CLIP1, CLIP2, CLK4, CLOCK, CLPTM1, CLPX, CLSPN, CLSTN3, CMBL, CMPK1, CMTM6, CNFN, CNN2, CNOT1, CNOT12, CNOT6L, COBLL1, COG6, COL11A2, COL17A1, COL5A1, COL6A2, COL7A1, COL8A1, COL9A2, COL9A3, COPG2, COPS2, COPZ2, CORO6, COX18, COX19, COX5A, COX6B2, COXFA4L2, CPD, CPEB2, CPLANE1, CPM, CPNE3, CPNE5, CPS1, CPSF2, CPSF3, CPT2, CRABP2, CREB3L4, CREB5, CREBZF, CREG2, CRLF2, CRY1, CRY2, CRYBG1, CSDC2, CSDE1, CSF1, CSNK1G3, CSPP1, CSRNP1, CST2, CT83, CTC1, CTDSPL2, CTH, CTNNAL1, CTNNBL1, CTSA, CTSS, CTXN1, CUL3, CUL4B, CUL5, CXADR, CXCL2, CXCL8, CXCR4, CYB561D1, CYB5R1, CYBB, CYFIP2, CYP26B1, CYP4F3, CYTH1, DAB2, DAG1, DAPK1, DAPK3, DBT, DCLRE1A, DCP2, DCTD, DCUN1D1, DCUN1D4, DDB2, DDI2, DDX1, DDX18, DDX21, DDX42, DDX46, DDX52, DDX6, DDX60, DDX60L, DEF8, DEK, DENND1B, DENND4A, DENND4C, DENND5B, DEPDC1, DEPTOR, DES, DESI2, DEXI, DGKD, DGKH, DHFR, DHPS, DHRS13, DHRS2, DHRS3, DHRS4, DHRS4L2, DHRS9, DHTKD1, DHX29, DHX36, DHX58, DIAPH2, DIAPH3, DICER1, DIMT1, DIS3L, DLAT, DLD, DLG1, DLG4, DLGAP5, DLX3, DMAC2, DMAC2L, DMBT1, DMXL1, DNAJC10, DNAJC13, DNAJC21, DNAJC25, DNAJC3, DNASE1L1, DNM1L, DNMT3A, DNMT3B, DOCK11, DOCK4, DOCK9, DOLPP1, DOP1A, DOT1L, DPCD, DPH5, DPH6, DPM3, DPP8, DPY19L3, DSEL, DSG2, DTD2, DTWD2, DTX3L, DUSP1, DUSP10, DUSP2, DUSP4, DUSP5, DUSP6, DYRK1B, DZIP3, E2F6, E2F8, EBAG9, ECHDC1, ECHDC3, ECM1, ECPAS, ECT2, EDEM3, EDN2, EDRF1, EEA1, EEF2KMT, EEIG2, EFEMP1, EFEMP2, EFNA1, EFNA3, EFNA4, EFNB1, EFNB2, EGLN2, EGLN3, EGR1, EHBP1, EHD1, EHF, EID2B, EIF2AK2, EIF2AK3, EIF3A, EIF4A1, EIF4A2, EIF4G2, ELAPOR1, ELF2, ELK4, ELL, ELOVL5, EMB, EML4, EMSY, EN1, ENC1, ENO2, ENOPH1, ENOSF1, ENPP1, ENTPD2, ENTPD5, ENTPD6, EOGT, EPB41L1, EPHA2, EPHX2, EPM2AIP1, EPPK1, EPRS1, EPS15, EPS8L3, ERBIN, ERCC4, ERCC6L, ERGIC2, ERI2, ERMAP, ERMARD, ERRFI1, ESCO2, ESD, ESPN, ESRP2, ETFDH, ETV4, EVA1B, EVI5, EXO1, EXO5, EXOC2, EXOC3L4, EXOC5, EXOC6, EXOSC6, EYA4, F11R, F12, F3, F8, F8A1, FAABTP, FADS1, FADS2, FAIM, FAM110C, FAM111A, FAM114A2, FAM120A, FAM153A, FAM162A, FAM167A, FAM171A2, FAM217B, FAM220A, FAM222B, FAM229A, FAM76B, FAM81A, FANCD2, FANCI, FAR1, FARSB, FASN, FASTKD1, FASTKD2, FAT1, FBLIM1, FBLN7, FBN2, FBXL17, FBXL2, FBXL3, FBXL4, FBXO10, FBXO30, FBXO46, FBXO5, FCHO2, FECH, FEM1A, FER, FERRY3, FGF18, FGF22, FGFBP1, FGFR1, FGFR3, FH, FHL2, FHL3, FIBCD1, FIGN, FIGNL1, FKBP5, FLNA, FLRT2, FLVCR2, FN1, FNDC10, FOCAD, FOSB, FOSL1, FOXC2, FOXD1, FOXK1, FOXL1, FOXN3, FOXO4, FRK, FRMD8, FRYL, FSCN2, FST, FSTL4, FUOM, FZD4, FZD8, FZD9, G2E3, G6PD, GABARAPL2, GABRE, GAD1, GADD45B, GALNT1, GALNT12, GALNT2, GALNT7, GAMT, GANC, GAPVD1, GAS2L3, GATA6, GBA2, GBP1, GBP5, GCLM, GCNT2, GDAP1, GDF15, GEM, GEMIN5, GET1, GFPT1, GFPT2, GFRA2, GINS4, GIPR, GJB3, GJC2, GK, GLIPR1, GLIS3, GLO1, GLRX, GMCL1, GMFB, GNB4, GNG12, GNG4, GNL3L, GNPDA2, GNPTAB, GOLIM4, GOLM2, GOPC, GPAT3, GPATCH2, GPATCH3, GPD1L, GPD2, GPN3, GPNMB, GPR137B, GPR160, GPR176, GPR3, GPR37L1, GPRC5A, GPRIN3, GPSM2, GPT, GPT2, GRAMD1B, GRB10, GRB2, GRB7, GRIN3B, GRIP2, GRK5, GRSF1, GSN, GSTA4, GSTCD, GTF2A1, GTPBP1, GUCD1, GULP1, GXYLT1, H1-0, H1-10, H1-2, H2AC11, H2AC18, H2AC19, H2AC20, H2AC25, H2AC6, H2AC8, H2AJ, H2BC11, H2BC13, H2BC17, H2BC21, H2BC26, H2BC5, H2BC9, H3C10, H3C8, H4C11, H4C12, H4C14, H4C15, H4C3, H4C5, H4C8, HACD2, HACL1, HAGH, HAL, HAP1, HAS3, HAUS6, HBS1L, HCAR2, HCN2, HDGFL3, HEATR1, HEATR5A, HEATR5B, HEBP1, HECTD1, HECTD2, HECW1, HELLS, HELZ, HELZ2, HERC1, HERC3, HERC5, HERC6, HES4, HES7, HEY1, HFE, HGH1, HIBADH, HIC1, HIC2, HIF1A, HILPDA, HIPK3, HIVEP1, HK2, HLA-A, HLA-B, HLA-C, HLA-DMB, HLA-DRB1, HLA-E, HLA-F, HLTF, HMGA2, HMGCR, HMGCS1, HMGN3, HMGN5, HMMR, HMOX1, HNF4A, HNRNPA2B1, HNRNPH1, HNRNPH3, HOOK3, HOXC6, HOXC9, HOXD8, HOXD9, HPS5, HS2ST1, HS6ST2, HSD17B1, HSD17B7, HSH2D, HSP90AA1, HSPA4, HSPA4L, HSPB8, HSPD1, HSPH1, HTR6, HTT, HYAL1, HYCC1, IARS1, IBTK, ICAM1, ICAM5, ICOSLG, ID1, IDE, IDH3A, IDI1, IER2, IER3, IER5, IFFO2, IFI16, IFI27, IFI35, IFI44, IFI44L, IFI6, IFIH1, IFIT1, IFIT2, IFIT3, IFIT5, IFITM1, IFITM3, IGFBP1, IGFBP3, IGFBP6, IGFBP7, IGFL2, IGSF3, IKBKE, IL11, IL17RB, IL18, IL1A, IL1B, IL1R1, IL22RA1, IL2RG, IL4I1, IL4R, IL6, IL6ST, IL7R, IMP3, IMPA1, IMPACT, INAFM2, ING4, INO80D, INSL4, INTS2, IPO5, IPO8, IQGAP1, IQGAP2, IRAK2, IRAK3, IREB2, IRF1, IRF7, IRF9, IRS2, ISG15, ISG20, ITGA1, ITGA2, ITGA5, ITGA6, ITGAV, ITGB2, ITGB3, ITGB4, ITPR1, ITPR2, ITSN2, IWS1, JAG1, JMY, JPH1, JRKL, JTB, JUN, JUNB, KANTR, KAT6B, KCNH5, KCNIP3, KCNJ12, KCNK15, KCTD10, KCTD11, KCTD12, KCTD3, KDM1B, KDM6B, KHK, KIAA0232, KIAA0319, KIAA0586, KIAA1958, KIF11, KIF13A, KIF14, KIF15, KIF1B, KIF20A, KIF21A, KIF21B, KIF3A, KIF5B, KIFAP3, KITLG, KLC3, KLF10, KLF2, KLF4, KLF6, KLHDC10, KLHDC2, KLHL13, KMT2A, KMT2E, KNTC1, KPNA2, KPNA3, KREMEN2, KRT16, KRT17, KRT34, KRT81, KRTAP13-2, KTN1, L3HYPDH, LACTB2, LAMA3, LAMB2, LANCL1, LAP3, LARP1B, LARP4, LARP4B, LARP6, LARP7, LARS1, LATS1, LBH, LBR, LCN10, LFNG, LGALS1, LGALS3BP, LGALS9, LGR4, LHX4, LIF, LIFR, LIMA1, LIMK1, LIMS2, LIN54, LIN7C, LIPE, LIPH, LMAN1, LMBR1L, LMBRD2, LNPEP, LNPK, LONP2, LOX, LOXL2, LPCAT3, LPIN1, LPIN3, LPL, LPP, LRBA, LRIG1, LRP1, LRPPRC, LRRC37A3, LRRC40, LRRC45, LRRC58, LRRC8A, LRRFIP1, LSM6, LSR, LTK, LTN1, LTV1, LUZP2, LY6K, LYPLA1, LYRM2, LYRM7, LYSMD3, M1AP, MACF1, MAFB, MAFF, MAFG, MAGT1, MALL, MAMDC4, MAN1A1, MAN1A2, MAN2A2, MANEA, MAP1S, MAP2K6, MAP3K21, MAP3K8, MAP4K3, MAP4K5, MAP7, MAP7D3, MAPK8IP1, MAPK8IP3, MAPKBP1, MAPRE3, MARCKSL1, MARS2, MARVELD1, MAST1, MAST4, MATN3, MBLAC2, MBNL1, MBNL3, MBTD1, MBTPS2, MCCC1, MCCC2, MCL1, MCM8, MDFI, MDK, MDM2, ME1, ME2, MEAK7, MECOM, MED13, MED14, MED26, MED8, MEF2A, MEF2D, MEGF9, MEIS3, MEOX1, MEST, METAP1, METAP1D, METTL8, MFAP3, MFF, MFGE8, MFSD6, MGA, MIA2, MIA3, MIB1, MICB, MICU2, MID1, MIER3, MIGA1, MINDY2, MINK1, MIPEP, MIS18BP1, MITF, MKI67, MKRN3, MLH1, MMAB, MMGT1, MMP13, MMP17, MMP2, MMP24, MMP24OS, MMS22L, MNMIP1, MOB1B, MOB3B, MOB4, MOCOS, MON2, MORC4, MOSPD2, MPC1, MPDZ, MPHOSPH9, MPP2, MPV17, MPZ, MPZL2, MRE11, MRFAP1L1, MRGBP, MRM1, MRPL19, MRPL41, MRPS24, MRPS9, MRTFB, MSH2, MSH3, MT-CO3, MT1E, MT1F, MT1X, MT2A, MTAP, MTDH, MTF2, MTHFD1, MTIF2, MTLN, MTMR10, MTMR12, MTMR14, MTMR6, MTPN, MTR, MTREX, MTRR, MTUS1, MTX3, MUC1, MUC12, MUC5B, MVD, MVK, MX1, MX2, MXD3, MXI1, MYADM, MYCBP2, MYD88, MYEOV, MYH10, MYH9, MYL6, MYL9, MYLK, MYLK3, MYO1G, MYO5A, MYO5C, MYO9A, MYOM3, MYSM1, MZT1, NAA15, NAA25, NAA35, NAA50, NABP1, NADK2, NAE1, NAGA, NALCN, NARS2, NATD1, NAV1, NBEA, NBN, NCAPG, NCBP1, NCBP2AS2, NCCRP1, NCF2, NCKAP1, NCOA1, NCOA2, NCOA7, NCS1, NDC80, NDNF, NDRG1, NDRG3, NDUFA3, NEBL, NECAB2, NECTIN2, NECTIN4, NEDD1, NEK1, NEK2, NEURL1B, NFAT5, NFATC1, NFATC3, NFE2L2, NFIA, NFIB, NFKB2, NFKBIA, NFKBIE, NFXL1, NFYB, NHLRC2, NICOL1, NIPBL, NIPSNAP2, NIPSNAP3A, NKAIN1, NKD2, NKIRAS2, NKX2-8, NKX3-1, NLN, NLRC5, NLRP1, NMB, NMNAT1, NNT, NOCT, NOD2, NOL8, NOTCH3, NPNT, NPY4R, NPY4R2, NQO2, NR1D1, NR2F1, NR3C1, NR4A3, NRDC, NRIP1, NRSN2, NRXN3, NSL1, NSMAF, NT5DC1, NT5E, NTSR1, NUCB2, NUCKS1, NUCLEOLIN, NUDT12, NUDT16L1, NUDT8, NUF2, NUP153, NUP160, NUP54, NUP58, NUP88, NUPR1, NUS1, NXPE3, NXPH3, NXT2, NYAP1, OAF, OAS1, OAS2, OAS3, OASL, OBSL1, OGFR, OLFM2, OLFML2A, OLR1, OMA1, OPA1, OPHN1, OPLAH, OR2B6, ORC2, OSBP2, OSBPL11, OSBPL8, OSMR, OTUD1, OTUD4, OTUD6B, OXCT1, OXR1, P4HA2, P4HA3, PABIR2, PABPC4L, PAK4, PALLD, PALS1, PANK1, PANK3, PANX2, PARN, PARP10, PARP12, PARP9, PARPBP, PARVA, PATJ, PAX8, PAXBP1, PBK, PBRM1, PBXIP1, PCDH1, PCDH7, PCDHB2, PCF11, PCK1, PCLAF, PCM1, PCNA, PCNP, PCNX4, PCOLCE2, PCTP, PCYT2, PDCD4, PDE12, PDE3B, PDE7B, PDE8B, PDGFB, PDGFC, PDK4, PDLIM3, PDLIM7, PDPK1, PDS5A, PDS5B, PDZD2, PDZD4, PDZD8, PEAK1, PEG10, PER1, PERP, PEX1, PEX11B, PEX39, PFKFB3, PFKFB4, PFKP, PGAM4, PGAP6, PGGHG, PGK1, PGM2L1, PGM3, PHACTR2, PHAX, PHC2, PHC3, PHF10, PHF11, PHF14, PHF20L1, PHF3, PHKB, PHLDA1, PHOSPHO1, PHTF2, PI4K2B, PID1, PIEZO2, PIGBOS1, PIGC, PIGK, PIGN, PIGX, PIK3C2A, PIK3CB, PIKFYVE, PIM1, PIM2, PIM3, PINK1, PIP5K1C, PIR, PITPNC1, PJA2, PKDCC, PKN2, PKP1, PLA2G12A, PLA2G4A, PLAAT2, PLAAT4, PLAC8, PLAUR, PLCB1, PLCH2, PLCL2, PLEK2, PLEKHA4, PLEKHB2, PLEKHG2, PLEKHG4, PLEKHG5, PLEKHO1, PLEKHO2, PLGRKT, PLIN2, PLK3, PLOD1, PLS1, PLSCR1, PLXNB3, PM20D2, PMAIP1, PMEPA1, PML, PMS2, PMVK, PNMA2, PNO1, POC1B, POFUT2, POGLUT3, POLA1, POLH, POLK, POLR3B, PORCN, PPAT, PPFIA4, PPIF, PPIP5K2, PPM1B, PPP1R12A, PPP1R15A, PPP1R18, PPP1R3B, PPP1R3C, PPP1R3D, PPP1R3G, PPP1R9A, PPP2R2A, PPP2R2B, PPP2R2C, PPP2R5A, PPP2R5B, PPP2R5E, PRCP, PRDM10, PRDM8, PRELID2, PREPL, PRIM1, PRKACB, PRKAG1, PRKAR2A, PRKD3, PRKDC, PRKRA, PRMT2IP, PRMT3, PRPF3, PRPF40A, PRR11, PRR14L, PRR15, PRRC2C, PRSS8, PRTFDC1, PRXL2A, PSD4, PSIP1, PSMB9, PSMD10, PSMD12, PSME1, PSORS1C1, PTBP3, PTCD2, PTER, PTGER4, PTGS1, PTHLH, PTK2B, PTP4A2, PTPMT1, PTPN4, PTPRE, PTPRH, PTPRK, PTPRN, PTTG1IP, PUM3, PUS7, PUS7L, PWWP2A, PYCR1, PYGO1, QRFP, QRSL1, QSER1, QSOX1, R3HDM1, RAB11FIP2, RAB11FIP5, RAB14, RAB18, RAB20, RAB26, RAB27B, RAB31, RAB3GAP2, RAB40B, RAB40C, RAB43, RAB6A, RAB8B, RABEP1, RABGAP1L, RABGEF1, RAD21, RAI14, RALBP1, RALGAPA1, RALGDS, RALGPS2, RANBP2, RAP1B, RAP1GDS1, RAP2A, RAPGEF6, RAPH1, RARA, RASA1, RASD1, RASD2, RASSF2, RASSF8, RASSF9, RB1, RBBP8, RBBP8NL, RBFA, RBM12, RBM25, RBM26, RBM27, RBM4, RBMS1, RC3H2, RCBTB1, RCN2, RCOR3, RDX, REC8, REEP1, REEP3, RELA, RELB, RELT, RETREG1, RETREG3, REXO1, REXO5, RFC1, RFX3, RFX7, RGPD8, RGS11, RGS20, RGS9, RHEBL1, RHNO1, RHOT1, RHOU, RIC1, RIGI, RIMOC1, RIMS4, RIPK4, RLIM, RMDN1, RMI1, RNASEH2C, RND1, RND3, RNF103-CHMP3, RNF115, RNF121, RNF122, RNF13, RNF150, RNF168, RNF182, RNF223, RNF31, RNF39, RNF6, RNGTT, RO60, ROBO1, ROCK1, ROCK2, ROMO1, RPAP3, RPS10, RPS17, RPS6KB1, RRAS, RRM1, RRM2B, RRN3, RS1, RSAD2, RSRC1, RSRP1, RTL8A, RTL8C, RTN3, RTN4, RTN4RL2, RUMY2, RUNX1, RWDD2B, RWDD4, RXYLT1, RYR1, S100A11, S100A14, S100A2, S100P, S1PR1, S1PR2, SAA1, SACK1A, SACK1B, SACK1D, SACK1F, SACM1L, SALL4, SAMD4A, SAMD9, SAMD9L, SAMHD1, SAPCD2, SART1, SAT1, SATB2, SBNO1, SBNO2, SC5D, SCAF11, SCAMP1, SCAND1, SCCPDH, SCD, SCFD2, SCIN, SCN1B, SCOC, SCP2, SCRN1, SCRN3, SCUBE1, SCYL2, SDAD1, SDCBP, SDHAF1, SDR16C5, SEC23IP, SEC24B, SEC24D, SEC61G, SEC62, SEC63, SECISBP2L, SECTM1, SEL1L, SELENBP1, SELENOI, SEM1, SEMA3F, SEMA4B, SEMA4F, SEMA5A, SEMA7A, SENP1, SENP2, SENP6, SEPTIN11, SEPTIN7, SERBP1, SERINC5, SERPINE1, SERPINE2, SERPING1, SERTAD1, SERTAD3, SESN2, SETD2, SETDB2, SETX, SF3B1, SF3B5, SFT2D2, SFXN2, SGMS2, SGPL1, SGPP1, SH2D1B, SH3BGRL3, SH3BP2, SHANK3, SHB, SHC3, SHC4, SHFL, SHMT1, SHOC2, SHPRH, SHTN1, SIAE, SIGMAR1, SIRPA, SIRT2, SKAP2, SKIC3, SLAIN2, SLBP, SLC12A2, SLC15A3, SLC16A7, SLC18B1, SLC22A15, SLC22A23, SLC25A1, SLC25A13, SLC25A15, SLC25A16, SLC25A19, SLC25A20, SLC25A29, SLC25A3, SLC25A30, SLC25A35, SLC25A40, SLC26A2, SLC26A6, SLC27A2, SLC2A1, SLC2A3, SLC2A5, SLC30A6, SLC35D2, SLC35F5, SLC37A2, SLC38A1, SLC38A6, SLC38A7, SLC39A10, SLC39A9, SLC44A1, SLC45A1, SLC45A3, SLC45A4, SLC46A3, SLC4A7, SLC51B, SLC5A3, SLC66A3, SLC6A6, SLC6A8, SLC75A1, SLC9A3, SLF1, SLF2, SLIT2, SLITRK5, SLK, SLTM, SLX9, SMARCA2, SMARCA5, SMARCAD1, SMC1A, SMC2, SMC3, SMC4, SMC5, SMCHD1, SMCR8, SMIM14, SMIM26, SMOC1, SMS, SMTN, SMURF2, SNAI1, SNAP29, SNAPC4, SNCA, SNCG, SNIP1, SNX10, SNX11, SNX18, SNX2, SNX22, SNX32, SNX33, SOAT1, SOCS3, SOCS4, SOD2, SORD, SOS1, SP100, SP110, SP6, SPACA6, SPAG4, SPAG5, SPANXB1, SPART, SPCS1, SPCS3, SPDYE3, SPEG, SPG11, SPHK1, SPIN1, SPIN4, SPINK1, SPINK5, SPOCD1, SPOCK1, SPPL2A, SPRY2, SPRYD3, SPRYD7, SPSB1, SQLE, SQOR, SRBD1, SREBF1, SREK1, SRF, SRGAP3, SRP72, SRRM1, SSB, SSH3, SSX2IP, ST3GAL5, STAC, STAG1, STAG2, STARD10, STARD4, STAT1, STAT2, STBD1, STC1, STC2, STEAP4, STIL, STK26, STK35, STK39, STK40, STON2, STOX2, STPG1, STRADB, STRN, STT3B, STX11, STX16, STX1A, SULT4A1, SUMF2, SUPT16H, SUSD2, SUV39H2, SUZ12, SVEP1, SVIP, SYDE1, SYNE1, SYNGR3, SYPL1, SYT17, SYT7, TAB2, TAB3, TACC1, TAF1, TAF13, TAF15, TAF9B, TAGLN, TANGO6, TAOK1, TAOK3, TAP1, TASOR, TASOR2, TATDN2, TBC1D13, TBC1D15, TBC1D22B, TBC1D30, TBC1D5, TBCC, TBCK, TBKBP1, TBX2, TCAF1, TCAF2, TCERG1, TCF12, TCF19, TCF7L1, TCIM, TDG, TDRD9, TEAD1, TENM1, TESK2, TET3, TEX2, TFAP2A, TFF1, TFPI, TFPT, TGFB1, TGFBI, TGFBR3, TGM2, THADA, THAP12, THAP5, THBS3, THOC1, THOC2, THSD4, TIA1, TIGD2, TIMELESS, TIMM9, TIMMDC1, TIMP3, TINAGL1, TJP1, TLCD1, TLCD2, TLCD4, TM2D1, TM7SF2, TMC5, TMC7, TMED2, TMED5, TMED7, TMEM102, TMEM106B, TMEM117, TMEM132A, TMEM135, TMEM140, TMEM158, TMEM167A, TMEM168, TMEM170B, TMEM186, TMEM203, TMEM25, TMEM255B, TMEM263, TMEM267, TMEM41A, TMEM41B, TMEM44, TMEM45A, TMEM45B, TMEM91, TMEM97, TMF1, TMPO, TMSB10, TMT1A, TMTC3, TMX3, TMX4, TNC, TNFAIP3, TNFAIP8, TNFRSF10B, TNFRSF1B, TNFRSF21, TNFSF14, TNIP1, TNKS2, TNNC1, TNNT1, TNPO1, TNS1, TNS4, TOP2A, TOP2B, TOP6BL, TOPBP1, TOX, TPBG, TPI1, TPM1, TPM2, TPMT, TPP2, TPPP, TPR, TPRG1L, TPST1, TRAF1, TRANK1, TRAPPC11, TRAPPC6A, TRAPPC8, TREM1, TRIB2, TRIM2, TRIM21, TRIM22, TRIM24, TRIM28, TRIM33, TRIM38, TRIM6, TRIM66, TRIM69, TRIQK, TRMT1L, TRNT1, TRPM7, TRPV4, TSEN15, TSHZ1, TSLIG3B, TSN, TSPAN12, TSPYL4, TTC3, TTC8, TTF2, TUBA1A, TUBGCP5, TULP3, TUSC2, TUT4, TVP23A, TXNDC16, TXNIP, TYMP, TYW3, U2SURP, UBA6, UBA7, UBALD1, UBASH3B, UBC, UBE2L6, UBE2O, UBE2Q2, UBE3A, UBR1, UBR3, UBR5, UBXN2B, UBXN4, UCHL5, UCP2, UEVLD, UFL1, UFSP2, UGGT1, UGT8, UHMK1, ULBP2, ULK1, ULK2, UNC13B, UPF3B, UPK3B, UQCC4, USF3, USO1, USP1, USP15, USP18, USP25, USP3, USP34, USP37, USP38, USP40, USP47, USP48, USP8, USP9X, UST, UTP20, UTRN, UVRAG, UVSSA, VAPB, VARS1, VASH2, VASP, VEGFC, VEZT, VGF, VGLL3, VIRMA, VKORC1L1, VPS13A, VPS13B, VPS13C, VPS26A, VPS37D, VPS45, VPS54, VWA8, WARS2, WASHC5, WDHD1, WDR1, WDR11, WDR36, WDR44, WDR7, WDR77, WEE1, WFDC3, WFIKKN1, WNK1, WNT5A, WSB1, WWC2, XIAP, XK, XKR8, XPC, XPO1, XPO7, XRN1, XRRA1, XYLT2, YIPF5, YPEL3, YTHDC2, YTHDF3, YWHAH, YY2, ZBED3, ZBTB11, ZBTB17, ZBTB33, ZBTB41, ZBTB48, ZBTB6, ZC3H12A, ZC3H13, ZC3H14, ZC3H15, ZC3H7A, ZCCHC3, ZDHHC20, ZDHHC21, ZFAND2A, ZFC3H1, ZFP36, ZFPM1, ZFR, ZFX, ZFYVE1, ZFYVE16, ZFYVE27, ZHX1, ZMPSTE24, ZMYM4, ZNF106, ZNF12, ZNF205, ZNF212, ZNF28, ZNF296, ZNF302, ZNF318, ZNF326, ZNF367, ZNF385A, ZNF394, ZNF395, ZNF407, ZNF408, ZNF41, ZNF416, ZNF428, ZNF451, ZNF468, ZNF503, ZNF507, ZNF513, ZNF529, ZNF557, ZNF596, ZNF638, ZNF639, ZNF646, ZNF655, ZNF664, ZNF738, ZNF75D, ZNF770, ZNF783, ZNFX1, ZNRF2, ZNRF3, ZP3, ZSCAN2, ZSWIM1, ZSWIM4, ZSWIM5, ZWILCH, ZXDB, ZYG11B, ZYX

Column: mmc2.xlsx-Differently_expressed_proteins-SYMBOL
Caption: Supplemental Table S4
Genes (1145): AACS, AAK1, AAMDC, AATF, ABCA3, ABCB10, ABCB6, ABCC5, ABHD12, ABRACL, ABT1, ACAP3, ACKR3, ACOX1, ACP6, ACTG1, ACTG2, ACTR1B, ACTR5, ACY1, ACYP2, ADAM15, ADARB1, ADCY9, ADNP2, ADSL, ADSS2, AEBP2, AFTPH, AGTPBP1, AGTRAP, AIMP2, AKAP10, AKAP11, AKAP12, AKR1C1, AKR1D1, ALG14, ALG5, ALG8, ALYREF, AMDHD1, AMPD3, AMZ2, ANKIB1, ANKRD11, ANKRD39, ANKRD52, ANKS3, ANO6, ANPEP, AP1B1, AP1S2, AP3M1, AP4E1, APC2, APH1A, APLP2, ARF1, ARFRP1, ARHGAP21, ARHGAP42, ARHGEF10, ARHGEF17, ARHGEF7, ARL2BP, ARL3, ARL6IP4, ARL8B, ARLN, ARMC10, ARNT, ARPC5L, ARPIN, ASAH1, ASAP1, ASB9, ASF1A, ASL, ASPM, ATG2B, ATP11C, ATP2A2, ATP5F1C, ATP5MF, ATP5PB, ATP6V0D1, ATP6V1D, ATP6V1F, ATR, ATXN10, ATXN3, AVEN, AXL, B4GAT1, BABAM2, BACH1, BAX, BCAM, BCKDHA, BCL3, BCL9L, BDH2, BET1L, BIRC7, BLMH, BLOC1S3, BLOC1S5, BNIP1, BNIP3L, BOLA2, BOLA3, BRD9, BTN2A1, BUD13, C19orf25, C19orf33, C1orf122, C1orf35, C3, C4B, C5orf15, CACTIN, CACYBP, CAMSAP2, CANT1, CAPZA1, CARD10, CARHSP1, CASP2, CAVIN2, CAVIN3, CBFB, CBLL1, CBX1, CBX4, CBX8, CC2D1B, CCDC12, CCDC120, CCDC25, CCDC77, CCNYL1, CD276, CD58, CD63, CD82, CD9, CDA, CDC26, CDC34, CDC42BPA, CDC42EP2, CDC42EP4, CDCP1, CDK2AP1, CDK6, CDK7, CDK8, CDKN1B, CDKN1C, CDYL2, CEBPB, CELF1, CENPB, CENPC, CENPH, CEP152, CEP170B, CEP350, CEP44, CEP57, CES1, CFAP298, CFH, CFL2, CHAF1B, CHAMP1, CHCHD3, CHKA, CHMP1A, CHMP2A, CHMP3, CHMP5, CHPF, CHST3, CHSY1, CIB1, CISD3, CKS1B, CLCN7, CLMP, CLP1, CLPP, CLPTM1, CLSPN, CLU, CMSS1, CNOT8, COA1, COG6, COL4A1, COMMD1, COMMD2, COPRS, COX11, CPD, CPEB4, CPTP, CRAT, CRCP, CREBZF, CREG1, CRELD2, CRIM1, CRYBG1, CSPG4, CTNNB1, CTSA, CTSB, CUEDC2, CYB5B, CYB5R3, CYFIP2, DAB2IP, DAG1, DAGLB, DCAF8, DCPH1, DCTN6, DCUN1D5, DDI2, DDX19B, DDX49, DDX52, DDX55, DENND4A, DHRS2, DIPK2A, DISP1, DLD, DLG3, DLGAP4, DMTN, DNAH8, DNAJB4, DNAJB6, DNAJC10, DNAJC16, DNER, DNLZ, DNMT1, DNMT3A, DNTTIP1, DOCK10, DPCD, DPM3, DRG2, DROSHA, DSC1, DSCC1, DSG2, DSN1, DSTYK, DTD1, DTWD1, DUS2, DUSP1, DUSP11, DYNLL1, DYNLT1, EAPP, EDEM3, EDF1, EEF1A2, EEF1B2, EEF1E1, EEF2K, EEF2KMT, EFR3A, EHBP1, EIF1AX, EIF4A2, EIF4EBP1, EIF4ENIF1, ELMO3, ELMOD2, EMC1, EMC4, EMG1, ENDOD1, ENO3, EP400, EPCAM, EPG5, EPHX2, EPS15, EPS8, ERBIN, ERC1, ERGIC2, ERICH1, ESCO2, ESRP2, ESS2, ETHE1, ETNK1, EXOC6, EXOSC8, EYA3, F8A1, FABP3, FADS1, FAF1, FAM120B, FAM133B, FAM177A1, FAM193A, FAM193B, FAM32A, FAM3A, FAM8A1, FANCD2, FANCI, FASTKD1, FASTKD2, FBXL12, FBXO11, FBXO9, FBXW11, FBXW9, FDX1, FDX2, FHL2, FIS1, FLAD1, FMNL1, FN1, FNBP1, FNBP1L, FOXF1, FOXP4, FRRS1, FSAF1, FTL, FUCA2, FUNDC2, FUS, FYCO1, FYN, FYTTD1, G3BP2, GABARAPL2, GABPB1, GALM, GALNT7, GAMT, GANAB, GATAD1, GATD3, GBA1, GCDH, GCFC2, GDPGP1, GEMIN6, GGPS1, GGT1, GHITM, GINS2, GLA, GLB1, GLCE, GLO1, GLT8D1, GLTP, GLUL, GMEB2, GMFB, GNA11, GNB4, GNPAT, GOLPH3L, GORASP2, GPAA1, GPALPP1, GPR108, GPRC5C, GPRIN1, GPSM1, GRB10, GRHPR, GSTM4, GTF2H4, GTF2IRD1, GXYLT1, GYG1, H1-4, H2AC14, H2AC6, H2AZ2, H3-3A, H3C1, H3C15, H4C1, HACL1, HAUS3, HDAC6, HDDC3, HEATR6, HEXIM2, HFE, HIBADH, HINT1, HINT3, HLA-A, HM13, HMG20A, HMGB1, HMGB2, HMGN5, HMMR, HOOK3, HOXC10, HPS3, HPS6, HS1BP3, HSDL1, HSPA13, HSPB8, IBTK, ICE1, ID1, IDH2, IFI30, IFI44, IFIH1, IFT27, IFT74, IGBP1, IGF2BP2, IGHMBP2, IGSF3, ILRUN, INO80E, INPP1, INTS12, INTS3, INTS9, IRF9, ISG15, ITCH, ITGB4, ITPR2, ITSN2, JMJD6, JPT1, JUNB, KANSL1, KCMF1, KCNAB2, KCTD15, KCTD5, KDM3B, KDM4A, KDM4C, KGD4, KIAA1217, KIDINS220, KIF14, KIF15, KIF18A, KIF1B, KIFC3, KMT2A, KMT2B, KPNA3, KRI1, KTI12, KYAT1, KYAT3, LAMP1, LARS2, LBR, LIG4, LIX1L, LMBRD1, LMCD1, LMNB1, LOXL2, LPIN2, LRIF1, LRP8, LRRC8D, LRSAM1, LSM14B, LSM5, LTBP3, LTBR, LUM, LYAR, LYPD3, MACF1, MADD, MAFK, MAIP1, MALT1, MAML1, MAN2B1, MAP2K4, MAP2K7, MAP3K2, MAP4K3, MARCKSL1, MASTL, MBD1, MBD3, MBNL1, MBNL2, MBNL3, MCFD2, MCL1, ME3, MEA1, MECP2, MED10, MED19, MED22, MED23, MEIS2, MEN1, METTL16, MFF, MFN1, MFSD1, MGAT1, MGLL, MID1IP1, MIER3, MIGA2, MITD1, MLF2, MLLT3, MLLT6, MLYCD, MMGT1, MMS22L, MMUT, MNT, MOCS3, MOSPD2, MPI, MRGBP, MRM3, MRPL1, MRPL20, MRPL24, MRPL27, MRPL33, MRPL40, MRPL41, MRPL42, MRPS10, MRPS15, MRPS25, MRPS35, MRPS6, MRS2, MSI2, MSMO1, MSN, MT-CO1, MT1X, MT2A, MTCH1, MTF2, MTMR12, MTMR14, MTPAP, MVB12A, MYBL2, MYC, MYH13, MYL9, MYO19, MYO9B, MZT2B, NAA16, NAA38, NABP2, NACA, NAF1, NAP1L5, NAT1, NBR1, NCAPG2, NCBP2, NCOA3, NDUFA12, NDUFA3, NDUFAF1, NDUFAF4, NDUFB1, NDUFS6, NDUFS8, NECAP1, NELFB, NF1, NFIC, NFS1, NGRN, NHEJ1, NHLRC2, NHS, NIBAN2, NLE1, NME6, NMNAT1, NOC3L, NOL4L, NOP9, NPC1L1, NPR1, NQO1, NR4A1, NRBF2, NRM, NSMCE4A, NSUN4, NUBP1, NUCB2, NUDT12, NUDT16, NUDT5, NXT2, NYAP2, OARD1, OAS2, ORC4, OS9, OSBPL2, OTUD5, OTUD6B, OXA1L, P3H4, P4HTM, PAAF1, PAFAH2, PALLD, PALM, PAPSS1, PARD3, PARD6B, PARP10, PARP14, PARP4, PARVA, PCBD2, PCGF3, PCGF6, PCID2, PCNT, PCSK9, PCYT1A, PDCD2L, PDCD5, PDCL3, PDE8A, PDHX, PDK3, PDZD2, PEA15, PERP, PFDN1, PFN2, PGM2L1, PHAX, PHC2, PIAS4, PIBF1, PIGU, PIH1D1, PINX1, PIP4K2B, PIP5K1C, PISD, PITHD1, PJA2, PKD2, PKMYT1, PLBD2, PLCD3, PLEKHA1, PLEKHG4, PLEKHH3, PLEKHM2, PLGRKT, PLPP2, PLS1, PM20D2, PMF1, PMM2, PMPCB, PNKD, PNPLA4, POC1B, PODXL2, POGLUT1, POGLUT2, POLB, POLDIP2, POLE4, POLR2E, POLR3A, POLRMT, POMP, POU2F1, PPAT, PPCS, PPIF, PPIP5K2, PPM1B, PPM1F, PPP1R10, PPP1R12B, PPP1R15B, PPP1R2, PPP1R9B, PPP2CA, PPP2R1B, PPP2R5D, PPP4R1, PPP6R2, PQBP1, PRKAB1, PRKCD, PRKD2, PRMT2IP, PROSER2, PRSS21, PSEN2, PSMA2, PSMB1, PSMB10, PSMD10, PTBP2, PTBP3, PTGES, PTGFRN, PTGR2, PTMS, PTPN1, PTPRS, PVR, PWP2, PWWP2A, PXN, PYCR3, PYROXD1, QKI, QSOX2, RAB11A, RAB14, RAB18, RAB29, RAB31, RAB35, RAB3A, RAB3D, RAB3IL1, RAB4A, RAB8A, RAB9A, RAD51, RAD54L, RAI14, RALA, RALGAPA1, RAP1GAP, RAP1GDS1, RAP2A, RARS2, RASA2, RB1, RB1CC1, RBBP5, RBBP7, RBBP9, RBIS, RBM14, RBM42, RBMS1, RC3H1, RCE1, RDH13, REEP4, REEP5, RELL1, RETREG2, RETSAT, RFC4, RFTN1, RFX1, RGPD8, RHOT2, RIC8B, RINT1, RIPK1, RLIG1, RNASEH1, RNF10, RNF11, RNF181, RNF182, RO60, RPAP3, RPL15, RPL27, RPL31, RPL6, RPL7, RPL7A, RPL9, RPP30, RPP40, RPS15, RPS18, RPS19BP1, RPS23, RPS26, RPS27, RPS29, RPS4X, RPS5, RPS6KA4, RPS7, RPUSD2, RPUSD3, RREB1, RRP12, RSBN1, RSBN1L, RSU1, RTN4, RWDD1, RXRA, S100A11, S100A13, S100A16, S100A6, SAMD4B, SAP30, SARAF, SBF1, SCAF8, SCAMP1, SCARB1, SCD, SCNM1, SCO1, SCOC, SCRN2, SDF2L1, SEC24D, SEC61A1, SEC61B, SEC61G, SELENOM, SELENOT, SENP1, SERINC3, SETD2, SETD5, SGF29, SH2B1, SH3BP5, SH3GLB1, SHARPIN, SHMT1, SIGMAR1, SIK1, SIPA1, SIRT5, SKA1, SLC12A2, SLC12A6, SLC16A6, SLC25A1, SLC25A46, SLC26A6, SLC27A2, SLC30A1, SLC30A5, SLC33A1, SLC46A1, SLC6A6, SLC7A1, SLC7A11, SLIRP, SMAD2, SMAP1, SMAP2, SMARCAD1, SMG7, SMIM13, SMN1, SMOC1, SMPD1, SMYD5, SNAP29, SNAP47, SNAPC4, SNAPIN, SNCA, SNF8, SNRPB2, SNRPD2, SNRPE, SNRPG, SNX17, SP140L, SP3, SPAG1, SPATS2L, SPG21, SPNS1, SPRYD3, SPRYD4, SRC, SREBF1, SREBF2, SRGAP2, SRP19, SRSF3, STARD7, STAT2, STAT5B, STBD1, STEAP4, STEEP1, STIM2, STK10, STK11IP, STK3, STK38L, STX10, STX12, STX18, SUCLG1, SULT1A1, SUN2, SUPT4H1, SUPT7L, SURF1, SURF4, SYNPO, SYVN1, TADA1, TAF2, TAF5, TAF5L, TAF8, TAF9, TAGLN, TALDO1, TAOK2, TARBP1, TASOR, TAX1BP1, TAX1BP3, TBC1D15, TBC1D7, TBC1D9B, TBX1, TCEA3, TCEAL4, TCEAL9, TCF3, TDP1, TDP2, TDRD7, TEFM, TENT2, TERF2, TFAP4, TFDP1, TGFBR1, TGOLN2, THBD, THG1L, THTPA, TIA1, TIMM10, TIMM23, TLN2, TM7SF3, TM9SF3, TMA16, TMEM109, TMEM186, TMEM214, TMEM245, TMEM259, TMEM33, TMEM41A, TMF1, TMT1A, TNRC6A, TOLLIP, TOMM6, TOR1A, TOR4A, TP53RK, TPCN1, TPD52, TPI1, TPM4, TPPP, TPRG1L, TRAF7, TRAPPC4, TRIM24, TRIM26, TRIM28, TRIM38, TRIM41, TRIOBP, TRIP10, TRMT10A, TRMT5, TRMT61A, TRNT1, TRPS1, TRUB2, TSC22D4, TSEN15, TSEN54, TSG101, TSN, TSPAN13, TSPAN3, TSPAN6, TTC39C, TTPAL, TTYH3, TUBB4A, TUBB8, TUFM, TUSC1, TXN2, TXNDC12, TYSND1, UAP1L1, UBA52, UBAC1, UBE2L3, UBE2L6, UBE2T, UBE2V1, UBE3A, UBIAD1, UBL4A, UBP1, UBR2, UBTD2, UBXN6, UBXN7, UFD1, ULK1, ULK3, UNC93B1, UPP1, UQCC3, UQCR10, URB2, URI1, UROD, USE1, USP11, USP13, USP25, USP28, USP32, USP47, USP48, UTRN, UXS1, VAMP8, VAPB, VCPKMT, VEZT, VGLL4, VIRMA, VMP1, VPS13A, VPS18, VPS26B, VPS29, VPS37C, VPS4A, VPS72, VRK1, WDR54, WDR55, WDR7, WDR73, WDR82, WDR91, WIPI2, WNK2, WNT5A, WWC1, XPNPEP3, XRCC1, XRCC4, XXYLT1, YOD1, YRDC, ZBTB11, ZBTB17, ZC3HC1, ZCCHC17, ZCCHC3, ZDHHC20, ZFAND1, ZFAND5, ZFC3H1, ZFP30, ZFP91, ZFYVE16, ZMAT2, ZMYM1, ZNF146, ZNF221, ZNF260, ZNF280D, ZNF384, ZNF410, ZNF512, ZNF552, ZNF592, ZNF593, ZNF629, ZNF787, ZNG1B, ZNRF2
